Source: Rummagene, which extracts columns of genes from supplementary tables. Genes are given as human symbols even where the study used another organism, and not in the table's order.

Genes (684): EYA1, CTCF, L3MBTL2, TONSL, MBD4, RARA, DOT1L, SETD5, ACTR5, RAD54L, MORF4L1, TRRAP, SAFB, PRDM6, MSL1, NPAS2, CUL4B, PRR14, ARID1A, ZBTB4, BAZ2B, CUL1, UBE2N, NSD1, KMT2D, PRKAG2, HMGN5, SMYD3, INO80, RAD51, EXOSC2, PHF21A, DNMT1, PRKAA2, PRDM4, MGA, AURKC, PHF12, CBX8, KAT14, AURKA, ANP32B, SRCAP, ARID2, USP46, RAD54B, CXXC1, MAP3K7, DNAJC1, KDM8, CHD1L, RAG2, KDM4E, PIWIL4, PPP2CA, CDK7, SMARCD3, ING2, APOBEC3B, PPM1G, ACTR8, SATB2, DPF3, CHRAC1, BTAF1, SGF29, SATB1, RUVBL2, RBX1, IDH1, DDX50, NASP, MRGBP, ANP32E, DZIP3, TADA3, TRIM16, PPP4R3A, EMSY, ZCWPW1, PHF10, TRIM28, ING5, ATXN7, KAT2B, PPP4C, MAZ, KMT2A, KDM5B, TET3, EXOSC5, PRDM7, DPPA3, USP21, BAZ1B, TAF1, HELLS, KANSL1, GABRG1, VRK1, DPF1, TAF9B, PRKAG1, ERCC6, CDYL, CDK2, SUPT16H, HDAC2, ARID1B, EZH2, RAG1, PKM, PRKCB, KDM6B, PRKAB2, MGMT, CRB2, KDM2B, ATAD2, ASF1B, JADE2, APOBEC1, SYNCRIP, APOBEC3D, PRKCA, JAK2, SETD7, MBD2, HDAC6, ATM, HDAC9, SETD9, CDYL2, CHD9, RPS6KA4, EP400, ALKBH1, KDM4A, HSPA1A, DHX30, PSIP1, TAF5, ZMYM4, SMARCA4, PAK2, NUCLEOLIN, DMAP1, AEBP2, PAXIP1, SIRT7, KDM4C, TLE1, PELP1, PRMT7, L3MBTL1, PRDM9, SETD2, MBD5, SRSF1, RBBP5, HLCS, CHD5, CIT, PRMT5, ADNP, CDC73, UIMC1, EYA2, TSSK6, NOC2L, PHF14, ZHX1, MSL2, RBBP4, RBBP7, SS18L2, ZNF541, DDX21, SPOP, RNF40, SIN3A, NIPBL, ZNF516, PBK, SP140, PHF13, USP17L2, ASXL2, RPS6KA5, KDM4D, EXOSC8, PCGF6, KDM7A, DDB1, SMARCC2, TTK, UBR5, PRPF31, ING3, RING1, ZBTB16, HR, BUB1, CBX7, TET2, TAF8, DR1, SHPRH, GADD45A, TAF5L, KAT7, BRMS1, NPM2, PRDM13, CTBP1, DNAJC2, PCGF1, BAZ1A, PRKAA1, IKZF1, LAS1L, BAP1, NSD2, MTF2, TRIM33, TET1, PCNA, HMG20A, NAT10, HDAC11, JADE1, SIN3B, SUPT7L, SIRT2, ZBTB33, RPS6KA3, MCRS1, UBE2E1, PRKDC, PARP3, ATAD2B, SMARCD1, ARID4A, DAPK3, HASPIN, KDM3B, MBTD1, BARD1, GSE1, PARP2, LRWD1, RCOR3, CIRSR, HCFC2, MSL3, SRSF3, EXOSC7, ALKBH3, BRD3, HDAC4, NPM1, KDM1A, RAI1, HDAC8, TNP1, USP49, TP53BP1, SETD1B, HP1BP3, PRMT2, KDM6A, BRDT, CBX4, NFYB, KMT5B, ANP32A, PHF1, CHD3, EZH1, BCOR, ATXN7L3, ZMYND8, UBR2, ELP2, MTA1, KANSL3, PARP1, PHC1, CBX5, NBN, ING1, CBX1, NCOR1, BRPF1, HIRA, NEK9, NCOA1, CDK3, PRDM5, ZNF217, PRKAB1, PHF6, GFI1, MTA2, SETD6, SF3B1, BACC1, KAT6B, DNMT3B, L3MBTL4, CUL4A, PRDM11, HDGF, CLNS1A, UBE2D1, SIRT5, HINFP, EYA4, KDM5A, BMAL1, SUV39H2, PCGF3, GADD45B, PKN1, CUL3, GATAD2B, BRD2, HDAC7, TAF10, USP11, GATAD1, CTCFL, SCML2, PWWP3A, TAF6L, ATF2, SAP130, EPC2, BRD7, EXOSC1, DNTTIP2, KEAP1, WDR77, SMARCA5, CBX6, BAHD1, RYBP, WDR82, CDK5, SMARCAL1, INO80C, PRMT6, FBL, ENY2, MBD3, BMI1, SLF1, SAP18, NAA60, OGA, DPY30, SNAI2, WSB2, BABAM2, CUL2, VPS72, JMJD6, RB1, TAF7, ATN1, KAT2A, ELP4, SSRP1, TDRKH, HDAC1, STK4, TNP2, SMYD1, ACTB, BAZ2A, KDM5D, CHD7, SUV39H1, CHAF1A, PRDM12, RLIM, BRD8, L3MBTL3, MPHOSPH8, TLK2, PRDM10, SIRT6, KDM2A, IDH2, ZBTB38, TLK1, SMARCA1, EID1, CHEK1, TAF4, SAP25, RIOX2, TADA2B, BANP, EID2, SMYD2, BRD1, APOBEC2, ZNF711, TLE4, ASF1A, CDY2A, PARG, BRMS1L, UTY, USP12, CDK1, CTBP2, EID2B, PHC3, OGT, SS18L1, TEX10, BPTF, RNF2, DNMT3A, EXOSC4, BRCA2, SENP1, ZNHIT1, PRKAG3, EHMT2, KMT5A, SIRT4, HMGN3, RCOR1, HMGN1, ZZZ3, POGZ, SUDS3, MECOM, JDP2, DNMT3L, CECR2, CHD1, CDY1, LEO1, CDC6, EYA3, CHAF1B, BCORL1, PRMT1, DDB2, SETD3, ZNF687, NCOA3, TRIM27, FTO, ELP5, PHC2, CHD4, PRMT8, USP22, SAP30, PHF19, YEATS4, ZMYM1, HMGB1, TAF6, NCOA6, ASH2L, NEK6, APOBEC3A, CHUK, SKP1, BRCC3, MEAF6, UBE2T, YEATS2, BRPF3, UBN1, MBD6, NSD3, FOXA1, HCFC1, EPC1, INO80B, APOBEC3G, SUPT3H, SMARCD2, APEX1, SETD4, MLLT10, SP100, HDAC3, YWHAZ, UBE2H, RUVBL1, CBX2, SUPT6H, RAD54L2, ZMYND11, SETD1A, MSH6, SETDB2, PRDM16, TYW5, SCMH1, EED, SIRT1, INO80E, KMT2C, MYSM1, USP36, KDM3A, ZMYM3, SMARCC1, CARM1, NFRKB, TDRD3, SUZ12, GATAD2A, UHRF2, MDC1, PRDM1, AURKB, PHIP, PBRM1, PHF2, AICDA, PHF20L1, ACTR6, KAT8, MBIP, HNF1A, ZMYM6, A1CF, EXOSC3, BRD4, BABAM1, KAT5, HUWE1, SMARCAD1, PRDM15, SENP3, BRD9, SMARCB1, SF3B3, ZNF592, ASH1L, SETMAR, PAF1, ASXL3, TRIM24, RCC1, APOBEC3C, MYO1C, UBE2A, MBD1, MAX, GTF3C4, ASXL1, ZRANB3, EHMT1, ACTL6A, TAF3, USP44, UCHL5, SCML4, CBX3, SMYD4, SP1, KDM4B, YWHAB, YY1, SMC1A, KMT2E, PRDM14, ABRAXAS2, TDRD7, PRMT9, MAPKAPK3, HJURP, USP3, INO80D, PRDM2, ELP3, KAT6A, ATR, NCOA2, PHF8, DPF2, HMG20B, WAC, SETDB1, CHD8, ELP6, USP15, CHD6, SFPQ, MEN1, KDM5C, SAP30L, CLOCK, REST, ATRX, WDR5, KDM1B, BRWD3, SMCHD1, DTX3L, RSF1, HDAC10, CREBBP, ZMYM2, TP53, HLTF, BRCA1, MECP2, AIRE, EXOSC6, RNF168, SFMBT2, MASTL, ACTR3B, DEK, KANSL2, CDK17, UBE2D3, CHD2, BRWD1, NCOR2, RNF20, SMARCE1, GLYATL1, ZMYM5, ZNF532, SIRT3, PDP1, POLE3, HIF1AN, MORF4L2, VDR, APOBEC3F, TOP2B, RNF8, TTF2, SMARCA2, ARID4B, HAT1, MYBBP1A, NSL1, MTA3, PHF20, USP16, UBE2B, MLLT1, TAF12, ACTL6B, TOP2A, AK6, HDAC5, JADE3, APOBEC3H, YWHAE, PRDM8, GLYR1, JMJD1C, JARID2, YAF2, EP300, GADD45G, TADA1, ING4, TDG, SFMBT1, PCGF5, HIRIP3, SPEN, HMGN4, HMGN2, EXOSC9, KMT5C, NAP1L1
Column: mmc2.xlsx-Table_S1-Table_S1_The_list_of_human_Epigenetic_regulator_genes_used_in_this_study

Genes (687): BRPF3, BRPF1, TADA1, EPC1, KDM2A, ZMYND8, ZNF592, KDM2B, BRMS1L, ZZZ3, BRCA2, MYBBP1A, HDAC2, MORF4L2, RBBP5, BARD1, USP3, SAP30L, PPM1G, ELP5, PCGF1, ZNF217, EZH1, SUPT3H, SP1, HDAC10, CLOCK, SUDS3, BPTF, TNP1, HAT1, HMGN3, LAS1L, AURKC, PRDM16, BAZ2B, MGA, PHC3, HLCS, PAXIP1, USP46, YY1, SPOP, SCMH1, PARP2, PRKAA1, HDAC4, BUB1, MSL3, CHD1, BRWD1, KDM1A, SETD3, ACTR3B, DNMT3L, CUL1, MORF4L1, TOP2B, KDM8, ASF1A, GSE1, ATR, EYA2, CHD7, EPC2, IDH2, EID2, EXOSC3, OGA, BCORL1, MBD1, CXXC1, DEK, KDM4C, CBX6, NSD1, CDY2A, TONSL, AEBP2, ZBTB38, MTF2, TLE4, NIPBL, CBX1, PELP1, SS18L1, RAG2, USP44, PAF1, UBR2, DNTTIP2, PARG, PHF8, TET3, REST, TRIM27, EYA3, ZBTB16, INO80, SUZ12, ING4, RPS6KA4, EXOSC2, PHF2, YWHAB, IKZF1, DNMT1, GFI1, HASPIN, MEN1, DPY30, SF3B1, WDR5, PRDM1, SRCAP, UBE2D3, DNAJC2, CECR2, NPAS2, LRWD1, DPPA3, BRCA1, ZNF532, PRKCB, MBD3, A1CF, DPF1, SGF29, SSRP1, MPHOSPH8, UBE2H, BRD8, JMJD6, SMARCB1, ING5, DPF2, ZMYND11, HDAC11, SMARCA4, UBE2E1, SNAI2, VRK1, YAF2, YEATS2, MLLT10, UCHL5, APEX1, ABRAXAS2, TAF6L, PCGF2, RB1, RAI1, HMG20B, AURKA, RNF20, ZNF711, PHC2, TSSK6, PRDM5, APOBEC3H, ZRANB3, SAP130, PHC1, SMARCAD1, MLLT6, SUPT16H, HMGN1, HELLS, RNF40, TLK2, CTCFL, NUCLEOLIN, KDM1B, SETD1B, TLK1, PRMT2, HMGB1, NSL1, PPP4R3B, TADA3, ZNF541, ELP3, GATAD1, SMARCE1, ZMYM4, ZBTB33, RYBP, MAPKAPK3, RLIM, INO80D, SAP30, NASP, SENP3, ASF1B, RAD51, MAZ, ANP32B, ADNP, EXOSC1, SETD5, PIWIL4, HLTF, IDH1, SRSF3, PRPF31, HDAC6, EMSY, JMJD1C, KAT5, EYA4, WSB2, DTX3L, RARA, SIRT1, ASH1L, NEK9, APOBEC3G, ZCWPW1, SETD7, SATB1, NAA60, KDM5B, UBN1, RBBP7, CHD3, UBE2T, TADA2B, SUV39H2, HCFC1, OGT, PRDM2, RIOX1, CUL4B, DMAP1, MBTD1, CHEK1, MSH6, BRD1, JAK2, BRCC3, ACTB, ASXL2, DR1, USP12, NAP1L1, SFPQ, UHRF2, L3MBTL3, SMC1A, DHX30, MASTL, HSPA1A, PRKCA, KDM6B, TRIM28, TP53, CARM1, NBN, CDK1, GADD45A, L3MBTL2, BRWD3, SMYD3, YWHAE, LEO1, SMARCC1, CIT, FOXA1, RNF8, MGMT, BACC1, HJURP, KANSL2, SMARCD2, PRDM14, BCOR, RNF168, EXOSC5, KDM3A, PRDM8, INO80B, SMARCD3, MCRS1, HDAC8, TADA2A, PRMT6, SUPT7L, GABRG1, PRDM9, GATAD2A, ALKBH3, PPP4R3A, MBD6, JADE1, PRDM12, ACTL6A, NCOR2, ALKBH1, ATXN7L3, PARP1, FBL, JARID2, HR, CDK2, TRRAP, WAC, KMT2E, PHF20, KDM7A, WDR82, PAK2, ASH2L, USP21, HDAC7, JADE3, USP22, CDK7, SENP1, SIRT5, CUL4A, KMT2D, SFMBT1, APOBEC3C, CDY1, TDRD3, TAF6, BRD9, DDX21, CTCF, KDM6A, SETDB1, KDM4A, KMT2C, ELP2, TAF12, MBD2, APOBEC3A, HDGF, ATN1, AURKB, PRDM15, CDK5, NSD3, ELP6, CHD8, UHRF1, MYO1C, BAZ2A, CTBP1, CHRAC1, ING1, ZMYM2, PRDM7, CDYL2, PHF21A, PRMT1, BMAL1, GLYR1, BRDT, NSD2, MECOM, TTK, NCOA3, UBE2A, SMARCA1, PHF10, RBX1, MBD5, ZBTB4, HMG20A, RCOR1, FTO, SIRT4, ZNHIT1, AIRE, TOP2A, ZMYM6, SCML2, PPP4C, ACTR5, USP36, SAFB, KMT2A, KDM4B, RPS6KA3, PRKAA2, NCOA1, DNMT3B, MLLT1, CDC73, EID1, MAX, PBRM1, BAP1, SP140, HMGN2, EXOSC4, SETMAR, UBE2N, CLNS1A, ATAD2, ACTR6, ENY2, RCOR3, CBX8, DNMT3A, SMARCD1, PBK, MECP2, TP53BP1, ASXL3, PHF13, DNAJC1, SYNCRIP, GATAD2B, RBBP4, CHD6, CDC6, ELP4, BABAM1, MEAF6, CHD9, VPS72, BABAM2, RSF1, ARID1A, USP16, UIMC1, ZMYM1, TET2, CDK17, L3MBTL1, TET1, PCNA, TAF5, NPM1, SMYD1, CHD2, UTY, CHD1L, ING2, EXOSC8, ARID4B, CHD4, SIN3A, KEAP1, KDM5C, DZIP3, SETD4, PRKAG1, DPF3, SAP25, HUWE1, PHF6, GADD45G, EZH2, PCGF6, PHF20L1, SETD1A, PRDM10, SIRT3, HP1BP3, YEATS4, SIRT6, KDM5D, PRKDC, PRKAB2, NCOR1, APOBEC3B, EED, JDP2, UBE2B, TRIM24, EYA1, PRDM6, PCGF5, TAF4, RCC1, CHD5, UBE2D1, CHAF1B, CDK3, ZHX1, APOBEC3D, HDAC3, DDB2, MBD4, TAF3, PKN1, EP300, NOC2L, PRMT5, EID2B, SKP1, DOT1L, CREBBP, ATAD2B, MDC1, SETDB2, HMGN5, PPP2CA, WDR77, KMT5C, SATB2, PARP3, JADE2, PRKAB1, NPM2, KAT6A, KMT5A, TNP2, SIN3B, SMYD2, MAP3K7, ZMYM5, NCOA6, KDM3B, KANSL1, ANP32A, CUL3, ZNF516, PRDM11, RAD54L2, ARID2, TRIM33, CTBP2, SMARCA2, GLYATL1, PKM, USP15, SMYD4, PDP1, SS18L2, SMARCAL1, SMARCA5, BRD4, TTF2, ARID4A, KMT5B, RAG1, PRKAG3, USP49, NFRKB, PRMT8, BANP, TDRKH, POGZ, APOBEC1, EXOSC9, HIRA, NCOA2, UBR5, SUPT6H, TAF9B, RUVBL1, PHIP, RPS6KA5, HDAC1, BAZ1B, EXOSC7, TAF8, SMCHD1, TRIM16, SETD6, ACTR8, BRD3, MSL1, PRDM13, DDB1, MBIP, CBX2, MRGBP, CBX7, GADD45B, MTA3, HMGN4, HIRIP3, TYW5, HIF1AN, TLE1, TDRD7, HNF1A, CHUK, AICDA, ASXL1, APOBEC2, TAF5L, NFYB, CBX3, BRD2, BAHD1, ANP32E, TAF1, USP11, YWHAZ, KDM4E, KAT2A, HDAC9, KAT8, NAT10, SCML4, PRMT7, CBX5, ATF2, ATM, SFMBT2, ZNF687, HCFC2, TEX10, SPEN, ERCC6, SETD2, PHF19, STK4, MTA2, GTF3C4, RING1, PRMT9, EHMT2, RAD54L, VDR, EXOSC6, SUV39H1, INO80C, ACTL6B, ING3, L3MBTL4, PHF1, KDM4D, TDG, SP100, SLF1, CBX4, RAD54B, SIRT7, PCGF3, PRR14, PSIP1, KDM5A, CHAF1A, MYSM1, PHF14, SAP18, ATRX, SETD9, SHPRH, RNF2, POLE3, RIOX2, BTAF1, USP17L2, CDYL, TAF10, CRB2, APOBEC3F, MTA1, PRKAG2, DAPK3, KAT2B, BAZ1A, TAF7, ZMYM3, ARID1B, KAT6B, HINFP, BRMS1, KANSL3, NEK6, PHF12, EP400, MSL2, BRD7, CUL2, INO80E, DDX50, SIRT2, TAF9, RUVBL2, ATXN7, SRSF1, KAT7, PRDM4, SMARCC2, SF3B3, EHMT1, HDAC5, BMI1
Column: mmc2.xlsx-Table_S1-Unnamed_1

Genes (272): JAK2, PBK, BTAF1, CBX6, RUVBL1, MRGBP, DNMT1, PRDM1, TDRKH, MTA1, DPY30, SETD6, HMGN1, CHEK1, ANP32A, PARP3, SATB1, EZH1, BAZ2B, ZNF711, UBE2T, TRIM28, TRIM16, DOT1L, SMARCA4, SF3B3, CXXC1, ATXN7L3, CBX7, JADE1, PRKAG2, PHC3, NPAS2, RAG2, HDAC2, DPF1, APOBEC1, CBX2, DNMT3L, TET1, ZNHIT1, HDAC10, KDM8, ACTL6B, CHD7, SMC1A, KAT6B, NPM1, AURKC, SRCAP, PRKDC, VPS72, KDM5D, NBN, DPF3, SIRT7, CDK1, TNP2, HDAC4, SRSF3, YWHAZ, BMAL1, HMGN4, RAD54L, KANSL1, VRK1, GADD45B, ATN1, PPP4C, SP100, NCOR2, PDP1, PRMT8, PRDM5, PRDM6, PHC1, JDP2, BUB1, IKZF1, CHRAC1, L3MBTL1, HSPA1A, SNAI2, APOBEC2, CREBBP, TP53, EXOSC5, PRDM8, MYSM1, PHF19, SMYD1, HNF1A, PAK2, PKM, GADD45G, KEAP1, PRKCA, UHRF2, ATF2, ASH1L, ING2, RUVBL2, USP49, SUV39H2, UHRF1, FOXA1, CHAF1A, MEAF6, TOP2A, MAZ, RNF2, FBL, OGT, AURKA, GADD45A, MECOM, PRKCB, EYA2, SMYD3, MSH6, CTCFL, RPS6KA5, ZNF687, SIRT4, CHD3, BRCA1, PRDM16, USP3, SMARCA1, TTK, SS18L1, SETD1B, MLLT6, BAZ1A, TSSK6, DDB2, USP11, ASXL1, GABRG1, HLTF, RBBP4, PCGF2, KAT2A, UBE2B, GFI1, IDH1, CDYL2, ZBTB38, ATXN7, NUCLEOLIN, ATRX, HDAC7, HELLS, SAP25, EYA4, JADE3, UBE2N, NSD2, TRIM24, SFMBT2, DNMT3B, ZNF516, APEX1, A1CF, PRDM2, CDK5, PRKAA2, EHMT2, APOBEC3G, MSL2, ZNF217, RSF1, SAP30, BABAM2, TP53BP1, UTY, HASPIN, HMGN5, HDAC11, YWHAE, TONSL, CDYL, NEK6, KDM1B, NAP1L1, ANP32E, CECR2, ZBTB16, CDK3, MAPKAPK3, RCC1, PARP1, INO80D, MGMT, ASF1B, SMARCD3, SMYD2, CBX3, CTBP2, ATAD2, HDAC6, GLYATL1, ZNF541, SATB2, AURKB, EZH2, IDH2, EID1, DPPA3, HDAC9, TET2, SETD7, BRMS1, HDGF, NPM2, PHF1, TAF7, USP15, PRDM4, EXOSC4, CDK2, CIT, EYA1, RAD51, DDX21, HCFC2, PRDM11, PRDM14, JADE2, CBX1, NCOR1, CDC6, RBBP7, L3MBTL4, HR, APOBEC3C, HMGN2, NCOA2, YEATS2, SS18L2, ACTL6A, TAF10, DNAJC1, CRB2, TLE1, SIN3B, APOBEC3A, CHD5, RNF40, RB1, TLE4, CHD4, ACTB, VDR, APOBEC3B, DTX3L, PSIP1, TNP1, SETD5, CHAF1B, MBD6, ZNF532, NFYB, HJURP, CBX8, KAT2B, PCNA, SETMAR, BRCA2, PKN1, ZBTB4, ENY2
Column: mmc2.xlsx-Table_S2-Table_S2_The_dysregulation_scores_of_significantly_dysregulated_Epigenetic_regulator_genes

Genes (39): BMAL1, SAP25, TRIM16, PARP3, USP15, TLE1, SS18L1, MAPKAPK3, CHD4, CBX3, GADD45G, OGT, FBL, UBE2B, ACTB, KEAP1, EID1, MTA1, TRIM28, HMGN5, CXXC1, PKN1, GADD45B, MAZ, SETD6, PKM, SETD5, RNF40, PRKAG2, ANP32A, EXOSC4, PCNA, SMYD2, HDAC6, NPM1, AURKB, ZBTB16, HMGN2, MEAF6
Column: mmc2.xlsx-Table_S3-Table_S3_The_list_of_dysregulated_Epigenetic_regulator_genes_that_could_be_identified_by_the_proposed_dysregulation_score_method_only_but_not_log2FC_method

Genes (106): CRB2, EZH1, SIN3B, HDAC4, PRDM5, KAT2B, CHD5, UTY, HDAC11, PRKAG2, CBX7, MBD6, L3MBTL1, SNAI2, PHC1, ATN1, HDAC10, ASXL1, SRCAP, SAP25, ZBTB38, TNP1, ZNF532, MECOM, PRKAA2, ZNF516, DPF3, KDM5D, KANSL1, SETD6, GADD45A, TLE4, USP15, APOBEC2, NFYB, CBX6, BMAL1, HDAC6, DOT1L, PRMT8, SATB1, L3MBTL4, NPAS2, TNP2, PRDM2, ATXN7, PRDM11, INO80D, SMARCA1, GABRG1, KDM8, HMGN5, JAK2, HDAC7, CTCFL, SMYD1, PRKCA, GADD45G, PRDM6, JDP2, OGT, HR, RPS6KA5, AURKC, MYSM1, ZNF711, MTA1, CDK3, HSPA1A, BTAF1, NPM2, JADE1, PRDM16, ACTL6B, ZNF541, SETD1B, HCFC2, MLLT6, UHRF2, SMARCD3, CHD3, SIRT4, EYA4, SETD5, SETD7, CECR2, UBE2B, KAT6B, PARP3, SFMBT2, ASH1L, SIRT7, BAZ2B, SETMAR, PRDM8, ZBTB16, DNMT3L, RAG2, GLYATL1, SS18L1, ZBTB4, KAT2A, GADD45B, PRKCB, USP49, CXXC1
Column: mmc2.xlsx-Table_S4-Table_S4_The_gene_expression_responses_data_of_epigenetic_regulator_genes_for_different_medicines_or_compounds

Genes (16): ING5, MLLT6, KAT2B, CDK3, SMARCD3, GADD45G, CXXC1, BTAF1, KAT2A, GADD45B, HDAC10, SIN3B, OGT, SAP25, L3MBTL1, UTY
Column: mmc3.pdf-1-Unnamed_0

Genes (16): BUB1, RAD51, PKM, PCNA, PBK, CDC6, APOBEC3B, CHEK1, HELLS, ASF1B, AURKA, RAD54L, CDK1, AURKB, UHRF1, IDH2
Column: mmc3.pdf-1-TOP2A

Paper: PMC12718196
